Gene lists read by software from the paper's tables and supplementary files (Rummagene). Names were converted to human gene symbols, whatever the organism studied; row order is not kept.

Genes (28): PTPRT, IDH1, ALK, CIC, GTF2I, CDH1, IDH2, FUBP1, PPP2R1A, ROS1, NRAS, KEAP1, KIT, STK11, SYNE1, KMT2C, ANK2, MACF1, ZBTB20, SMAD4, MAP3K1, HRAS, FLG, OBSCN, CTNNB1, STAG2, ARID2, APC
Column: mmc1.xlsx-Fig2-Unnamed_19

Genes (22): NTRK3, NTRK1, BRAF, NOTCH2, AKT3, NOTCH1, TMPRSS2, MET, ERBB4, ESR1, PDGFRB, RAF1, FGFR3, FGFR2, RET, EGFR, ROS1, PDGFRA, BRD4, JAK2, ALK, NRG1
Column: mmc1.xlsx-Fig_3-Unnamed_16

Genes (5): C6, C4A, C5, C3, C2
Column: mmc1.xlsx-Fig_7-Unnamed_1

Paper: PMC12663852
